Paper: PMC5604297
Source: Rummagene, which extracts columns of genes from supplementary tables. Genes are given as human symbols even where the study used another organism, and not in the table's order.

Column: 12881_2017_460_MOESM3_ESM.docx-0-Candidate_genes
Caption: whole-exome sequencing (Fig. 1). Meanwhile, patient III-5 was not born yet. A total of 2**3**  23 candidate genes identified in the Chinese family with epilepsy, by whole-exome sequencing. (DOCX 16 kb)
Genes (22): ANGPT4, ARMC3, CFAP206, EPC1, GPAM, IMPA1, LAMA3, MRC2, PCGF6, PKP2, POP1, REDIC1, RNF212, RPTN, RYR3, SCN8A, SLC16A3, SMARCD2, TDRD7, WDR35, XPNPEP1, XPO7
